Gene lists read by software from the paper's tables and supplementary files (Rummagene). Names were converted to human gene symbols, whatever the organism studied; row order is not kept.

Genes (58): GCC2 SUPT5H BATF3 CASD1 RFC1 SPAST TRIM8 HDAC6 MYC PDIA4 LTA4H PTOV1 TSC22D4 APLP2 HPRT1 UTP4 ALDH3B1 SLC68A1 STRBP ZNF532 CENPF SAE1 ACVRL1 TASOR2 OLA1 PIGO ATPAF1 ORM1 DNAAF4 POR SLAMF7 TMEM128 MLNR CLCN7 DOP1B OSBPL8 ADAT1 NCAPH2 QTMAN OLFM3 LBX1 TM4SF20 CHKA TAP2 KLF5 KTN1 ASNSD1 SETD3 STIP1 SCLT1 HMGN5 FMNL1 INTS11 ANKZF1 MLH3 NIBAN3 USP40 RBMS2
Column: Data_Sheet_1.xlsx-Table_S3-Unnamed_3
Caption: mature miRNAs in miRBase with at least one read in serum and WBC, respectively (**Supplementary Table S1**)  Click here for additional data file

Paper: PMC9343836
